Gene lists read by software from the paper's tables and supplementary files (Rummagene). Names were converted to human gene symbols, whatever the organism studied; row order is not kept.

Genes (12): FGG, THBS2, FABP1, AMBP, C1QTNF12, FGA, ORM1, ALB, CTHRC1, CRH, KPNA7, CSRP3
Column: main.nxml-Table_1-Unnamed_1

Genes (13): ORM1, CSRP3, AMBP, FABP1, ALB, FGB, WFIKKN1, MLANA, CLEC3A, AICDA, FGG, KPNA7, ASB18
Column: main.nxml-Table_2-Unnamed_1

Paper: PMC11246058
